Paper: PMC5545042
Gene lists read by software from the paper's tables and supplementary files (Rummagene). Names were converted to human gene symbols, whatever the organism studied; row order is not kept.

Column: 13000_2017_650_MOESM1_ESM.docx-0-Gene_Symbol
Genes (12): RAB31 FXR1 HTR2B ECM1 ROBO1 CDH1 EIF1B ID2 SATB1 LMCD1 MTUS1 LTA4H
